Paper: PMC5259866
Gene lists read by software from the paper's tables and supplementary files (Rummagene). Names were converted to human gene symbols, whatever the organism studied; row order is not kept.

Column: 12859_2016_1332_MOESM3_ESM.xls-Additional_file_3-Unnamed_1
Genes (34): ACTA1, JAK2, PRKACA, ACTB, SMAD3, PTPN6, RASA1, CDC27, EP300, PIAS4, PML, HRAS, SP1, YWHAG, PTPN11, ATM, NEDD4, CDKN1A, BRAF, VAV1, PTK2B, RB1, BRCA1, CTNNB1, PIK3R1, CHD3, NRAS, CHEK2, TP53, CASP3, FLNC, HSP90AA1, PTEN, GRIN2B

Column: 12859_2016_1332_MOESM1_ESM.xls-Additional_file1-Unnamed_1
Genes (32): SMAD4, MBP, PPFIA1, GNB4, FXR1, TERT, COPS6, AKT1, SMURF1, TP53, EP300, PLCG1, MAPK1, FGFR1, CDKN2A, CALM1, TRIP13, PTK2, FLNA, MCM7, CREBBP, PIK3CA, FADD, RB1, ZBTB16, CASP8, HRAS, TRAF3, NOTCH1, SETDB1, EGFR, HSP90AA1

Column: 12859_2016_1332_MOESM2_ESM.xls-Additional_file_2-Unnamed_1
Genes (36): NCOA3, PLG, FRS2, PPARG, EGFR, HDAC1, ATXN1, KDR, SVIL, PCNA, EIF6, CDKN2A, SMAD9, PRKCD, SETDB1, ATF7IP, EP300, CREBBP, ATM, VHL, PTEN, ARF6, TP53, EWSR1, JAK2, NOS1, SMARCA4, MET, RB1, PPP2R1A, DDX20, SRC, CHD3, PABPC1, RAB5A, TTN
